Paper: PMC4470794
Source: Rummagene, which extracts columns of genes from supplementary tables. Genes are given as human symbols even where the study used another organism, and not in the table's order.

Column: v1.xml-Table_2-Gene_Symbol
Genes (14): AFDN, ATM, BCOR, BRAF, BRCA2, CDKN2B, EGFR, ELF4, KIF5B, MED12, NFKB2, NUP214, P2RY14, PIK3CA
